Paper: PMC12534967
Source: Rummagene, which extracts columns of genes from supplementary tables. Genes are given as human symbols even where the study used another organism, and not in the table's order.

Column: 12967_2025_7228_MOESM1_ESM.docx-0-Antibodies
Genes (7): ABCA1 ABCG1 CYP7A1 GAPDH HMGCR NR1H4 SREBF1
